Paper: PMC4002434 (part 1 of 5)
Source: Rummagene, which extracts columns of genes from supplementary tables. Genes are given as human symbols even where the study used another organism, and not in the table's order.

Column: pone.0095875.s013.xls-SC_NOR_9_hyper-promoter_regions_hg18
Caption: significantly enriched by genes with their different elements overlapping with DMRs (Figure S5 and **Table S4**)  Genes with DMRs located in their different regions.(XLS)  Click here for additional data file
Genes (29): ACOT1, ADAMTS17, ALDH1A1, ARHGAP9, C1QB, CEP70, CHD7, CIITA, CNTLN, DGLUCY, ENOX1, ENPP1, ERG, EYA4, FAM111B, IQCF2, KIT, LACRT, MED30, MUTYH, MYL12A, PLSCR4, PTCH1, SLC22A6, SMIM3, TFEC, TSPAN8, UGT1A10, WFDC1

Column: pone.0095875.s013.xls-SC_NOR_9_hyper-fiveUTR_regions_hg18
Genes (12): ADGRV1, CAPN13, CSRP3, EPB41L3, GBP3, IQCF2, KIF15, LNPK, PRDM1, RBM46, SCML4, SLC5A11

Column: pone.0095875.s013.xls-SC_NOR_9_hyper-exon_regions_hg18
Genes (82): ABHD4, ABI3BP, ADAM28, ADGRE2, ADGRV1, AFG1L, AGTR1, ARHGAP9, ASB15, BDH2, BUB1B, CAPN13, CEP83, CLEC2A, CNTLN, CNTNAP3, CPED1, CSRP3, DNAH14, DNAJC22, DOCK1, DYTN, EPB41, EPB41L3, EPHB1, EZH2, FCRL3, FNDC1, GBP3, GREM2, GRIA4, GSTT4, HFE, HHIP, IGF1, IQCF2, ITGBL1, ITK, KCNH8, KIF13B, KIF15, LITAF, LNPK, LRP2, MATN3, MEGF10, MEGF11, MIPOL1, MTUS1, MYO1E, NAALADL2, PDE1C, PKD1L1, PLCXD2, PRDM1, PRRX1, PTPRH, RBM46, RUNX3, SCML4, SCN10A, SH3TC2, SHTN1, SLC5A11, SMC4, SORCS3, SPTA1, SPTSSA, SRL, STAT4, SULF1, SVEP1, TDP1, TG, TLE4, TMEM132C, TMEM63A, TNFRSF11B, UGT1A10, UGT1A4, VANGL1, WDR27

Column: pone.0095875.s013.xls-SC_NOR_9_hyper-intron_regions_hg18
Genes (409): ABCA1, ABHD4, ABI3BP, ACSL5, ACSS3, ADAM28, ADAM7, ADAMTS12, ADAMTS17, ADAMTS18, ADAMTS5, ADAMTSL1, ADAMTSL3, ADARB2, ADCY5, ADGRE2, ADGRG6, ADGRV1, ADK, AFG1L, AFG2A, AGAP1, AGBL1, AHR, AIG1, AKAP13, ANKFN1, ANTXR2, ANXA3, AP3B1, ARHGAP10, ARHGAP15, ARHGAP9, ARHGEF28, ARMC2, ASIC2, ASPA, ATG10, ATP9B, AUTS2, B4GALT6, BANK1, BBS9, BBX, BCKDHB, BCL2, BDH2, BEAN1, BMP5, BMPR1B, BUB1B, C7, CACNA1D, CAMK2D, CAMKMT, CAMTA1, CAPN13, CATSPER3, CATSPERE, CCDC14, CCDC178, CCDC93, CD96, CDH13, CDH4, CDK14, CECR2, CEP128, CEP44, CEP83, CES5A, CFAP58, CFHR4, CHD7, CHODL, CHST9, CLEC2A, CLMN, CLSTN2, CNTLN, CNTN5, CNTNAP2, CNTNAP3, COG6, COL15A1, COL22A1, COL25A1, COMMD1, COX7B2, CPED1, CPQ, CPXM2, CRACD, CREB5, CSRP3, CTNNA3, DAB1, DCDC1, DCDC2, DCLRE1A, DIAPH3, DKK2, DNAH11, DNAH14, DNAH5, DNAJC22, DOCK1, DOCK10, DOCK2, DPYD, DUS2, DYTN, EBF1, EBF2, ELAPOR2, ELMO1, ENAH, EPB41, EPB41L3, EPB41L4A, EPHB1, ERBB4, ERC1, EXOC6B, EXT2, EZH2, FAF1, FAM194C, FANCC, FBN2, FCRL3, FHIT, FIGN, FILIP1, FNDC1, FOXN3, FOXP1, FRMD3, FRMD4B, FRMD5, FRMD6, FSIP1, FYN, GADL1, GBP3, GHR, GIPC2, GKAP1, GNG12, GNGT1, GOPC, GPC5, GPRC6A, GRB10, GRIA4, GRID2, GRM8, GSTT4, GUCY2C, HACD2, HBE1, HBG2, HCRTR2, HEATR4, HFE, HHIP, HMGA2, HNF1B, HS3ST2, HS3ST4, HS3ST5, HSPA12A, HTR7, HYCC1, IFT80, IGF1, IL1R1, IL20RB, INPP4B, IQCF1, IQCF2, IQCK, ITGBL1, ITK, ITPK1, KBTBD12, KCNB2, KCNH5, KCNH8, KCNJ1, KCNJ15, KIAA1217, KIAA1671, KIF13A, KIF13B, KIF15, KIF16B, KIF6, KIRREL3, KIT, LAMA1, LARS2, LEPR, LGR5, LHFPL3, LHFPL6, LITAF, LNPK, LPAR3, LPP, LRP2, LRRIQ3, LY86, MACROD2, MAN1C1, MAN2A1, MAP2K1, MARCHF1, MATN3, MCM10, MCUB, MECOM, MED27, MEGF10, MEGF11, MEIS1, MGAT4C, MGAT5, MID2, MIPOL1, MTMR7, MTUS1, MUTYH, MVB12B, MYBPHL, MYH15, MYO18B, MYO1E, MYO5B, NAALADL2, NEK7, NFATC2, NFE2L2, NFIX, NIBAN1, NRG1, NSMCE2, NTNG1, OR51B5, OTOF, PAPPA2, PARD3B, PCDH15, PCDH9, PCED1B, PCSK5, PDE11A, PDE1C, PDGFRA, PDLIM5, PDSS2, PID1, PIK3C2A, PKD1L1, PLA2G4A, PLA2G6, PLCB4, PLCXD2, PLD5, PLEKHB2, PPARGC1A, PPM1H, PPP2R2A, PRDM1, PRDM11, PRIM2, PRKG1, PRR5L, PRRX1, PTCH1, PTN, PTPN14, PTPRH, PTPRK, PTPRO, PTPRT, RAB27A, RAD51B, RAG1, RBFOX1, RBM46, RCAN2, RERG, RGS20, RGS22, RIMS2, RIPK4, RMND5A, ROR1, RORB, RP1, RSRC1, RSU1, RUNX1, RUNX2, SCFD2, SCML4, SCN10A, SCN11A, SEL1L2, SEMA3D, SFRP2, SGCD, SGMS2, SGPP2, SH3PXD2A, SH3RF2, SH3RF3, SH3TC2, SHISA6, SHTN1, SLC12A1, SLC14A2, SLC25A21, SLC2A9, SLC30A10, SLC41A2, SLC5A11, SLCO1C1, SMC4, SMO, SMYD3, SNX29, SOAT1, SORCS3, SPAG16, SPATA16, SPATA17, SPMIP2, SPSB1, SPTA1, SPTB, SRBD1, SRL, ST18, STAT4, STK31, STK32B, STT3B, SUGCT, SULF1, SUMF1, SV2C, SVEP1, SYNE2, TACR1, TAX1BP1, TBC1D32, TCF7L2, TCP11L2, TECRL, TFEC, TG, THSD4, TIAM1, TLE4, TLL2, TLN2, TLR6, TMEM132C, TMEM63A, TMTC2, TNFRSF11B, TP63, TPD52, TPO, TPRG1, TRDN, TRHDE, TSPAN15, TSPAN8, UGT1A10, UGT1A3, UGT1A4, UGT1A5, UGT1A6, UGT1A7, UGT1A8, UGT1A9, UGT2A1, ULK4, USH2A, VPS8, VWDE, WASF3, WDR72, WSCD2, WT1, WWC2, WWOX, WWP1, XDH, ZBTB7C, ZCCHC24, ZMIZ1, ZNF385D, ZNF521, ZNF536, ZNF804B

Column: pone.0095875.s013.xls-SC_NOR_9_hyper-threeUTR_regions_hg18
Genes (21): ADAM28, AGTR1, ARHGAP9, ASB15, CEP83, CLEC2A, CNTLN, DNAJC22, GREM2, GRIA4, HFE, IGF1, PRRX1, RUNX3, SH3TC2, SHTN1, SPTA1, SPTSSA, TDP1, VANGL1, WDR27

Column: pone.0095875.s013.xls-SC_NOR_9_hypo-promoter_regions_hg18
Genes (180): ABCA7, ACSL6, ADK, ADSL, AHCY, AHNAK2, ALDH1B1, ANKH, ANKRD53, ANKRD6, ANO6, AP4B1, ARHGAP33, ARHGEF18, ARHGEF3, ATP13A4, B3GNT4, B4GALT3, BABAM2, BAK1, BBOF1, BLTP3B, C12orf42, C19orf47, C20orf173, CACNA1A, CACNB4, CALML6, CARS1, CCDC62, CCM2, CD86, CERKL, CETN1, CFAP221, CFLAR, CHD5, CHRM5, CLDN20, CNOT3, COL4A3, COQ9, CORO2A, CPLANE1, CPSF1, CYP51A1, DEFB135, DENND1B, DENND2B, DLL3, DNMT1, DUS3L, DUXA, DZIP1, EOGT, EP300, EPN3, ERI3, ETV5, EVA1C, EXD1, FAM86B2, FDXR, FLT1, FRRS1, FUT2, GATB, GMEB1, GPR107, GUF1, HECTD1, HERC4, HSPA12A, IFI6, IGSF5, IPCEF1, IRF5, ITGB5, KCNK15, KCNK6, KIAA1217, LCN10, LCN6, LEMD2, LTA4H, LUC7L, MAP3K20, MCCC1, MCF2L, MESP1, METTL17, MS4A3, MSH2, MTCL1, MUS81, MVB12A, MYT1L, NAALAD2, NASP, NEUROD1, NLRP12, OR13H1, OR2C1, OR2T1, OR6K2, PAPSS2, PCDHGA8, PCP4L1, PDE4C, PEG3, PHLPP2, PIN1, PIP4K2C, PKD1L2, PKD2L2, PPP2R5C, PTP4A2, PTPN9, PTPRN2, RAD51AP1, RBM5, RDH12, RHOV, RIF1, RIPK1, RPN1, SCARF1, SENP2, SERTAD3, SH2D3C, SHLD1, SLC12A8, SLC2A4, SLC51A, SMG1, SNX11, SNX6, SOST, SPPL2C, SPPL3, STK25, STK3, STRIP1, STX8, SUGP1, SUPT5H, SYTL1, TAF12, TEX30, TMEM132A, TMEM150B, TMEM170A, TMPRSS9, TNFRSF10B, TNFSF13, TOMM20L, TPD52L1, TRIO, TUBA4B, TXNRD1, UBA52, UBE2T, UBL5, UBXN11, UNC13B, UNC5D, USP17L2, UTP4, VAV1, VPS13D, WDR47, YIF1B, ZBTB5, ZDHHC19, ZNF14, ZNF383, ZNF441, ZNF555, ZNF695, ZNF814

Column: pone.0095875.s013.xls-SC_NOR_9_hypo-fiveUTR_regions_hg18
Genes (71): ABCA7, ADGRE2, AGBL5, ANKH, ANKRD6, ANKS1A, AP2B1, AP4B1, API5, ARHGAP29, ARHGEF18, ARHGEF3, B4GALT3, BACH1, CACNA1A, CDK10, CHRM5, CLDN20, CNOT3, CORO2A, DAP3, DMRTA2, DNMT1, DOCK8, DRC4, DZANK1, EOGT, ERMP1, EVA1C, FLYWCH1, FUT2, GBA1, HECTD1, IGSF5, IRF5, KCNIP1, KCNK6, L1TD1, LIMS1, MBOAT7, MTMR2, MYT1L, NIM1K, NLRP12, PCP4L1, PDE4C, PEG3, PHLPP2, PKD2L2, PLA2G6, PPM1E, R3HCC1L, RAB5C, RBM6, RIPK1, SERPING1, SH2D3C, SNRK, SPIRE1, TBCCD1, TMEM132A, TRIML2, TXLNB, USP17L2, USP43, UTP4, VAC14, VAV1, ZIM2, ZNF383, ZNF554

Column: pone.0095875.s013.xls-SC_NOR_9_hypo-exon_regions_hg18
Genes (372): ABCA7, ABCC12, ABLIM3, ACP6, ACSL6, ACSM6, ACTR8, ADAMTS18, ADCY10, ADGRE2, ADPRHL1, AFAP1, AGBL5, AK1, ALDH1B1, ALG1L2, AMZ1, ANKH, ANKRD6, ANKS1A, ANTXR1, AP1B1, AP2B1, AP4B1, APBA2, API5, ARFGEF1, ARHGAP29, ARHGAP33, ARHGEF12, ARHGEF18, ARHGEF3, ATG2B, ATP10A, ATP13A2, ATP6V1H, B4GALT3, BACH1, BEAN1, BFSP1, BRF2, CA6, CACNA1A, CACNA1B, CACNA1C, CACNA1D, CADM3, CAMLG, CAPN10, CAPN3, CAPN5, CATSPERG, CD276, CDCA3, CDK10, CDON, CELF3, CELF5, CENPU, CEP76, CETN1, CFAP263, CFHR4, CFLAR, CHD5, CHFR, CHRM3, CHRM5, CHRNA3, CHRNB1, CLCNKB, CLDN20, CLINT1, CNMD, CNOT3, CNTNAP2, CORO2A, CPNE9, CRLS1, CSMD1, CTCFL, CTDSPL, CTH, CTSH, DAB2IP, DAP3, DAW1, DCLRE1C, DCST2, DDX50, DENND2B, DEPDC5, DGKD, DHX30, DMRTA2, DNAH10, DNAH2, DNAL1, DNMT1, DNMT3A, DOCK8, DOP1B, DPYSL3, DRC11, DRC4, DZANK1, DZIP1, EEA1, EFCAB6, EFEMP1, EIF4ENIF1, EIF5B, EML2, ENTHD1, EOGT, ERCC8, ERMP1, ERN1, EVA1C, FADS2, FAF2, FBXO28, FCHSD1, FER1L5, FES, FHAD1, FITM2, FLYWCH1, FNTB, FUT2, FXYD5, GAPVD1, GBA1, GBE1, GFPT2, GGA2, GGH, GLOD4, GMPR, GNB3, GNPTAB, GOLGA3, GPD1L, GRIA1, GSG1L, HEATR5B, HECTD1, HEG1, HRNR, HSPA4, HTT, ICMT, IFFO2, IFNL1, IFT140, IGF1R, IGSF5, IMMP2L, INPPL1, IRF5, ITPR1, JAK1, JAK3, KALRN, KCNIP1, KCNK6, KIAA1614, KIF21B, KIF26B, KLHL36, KMO, L1TD1, LGALS4, LIMS1, LPIN1, LRP1B, LRRC43, LTA4H, LUZP2, LYRM2, MAGI1, MARF1, MBOAT7, MCM10, MEOX1, METTL8, MMP2, MMP25, MOB3A, MPRIP, MROH7, MTMR2, MUC16, MUS81, MYCBPAP, MYH14, MYLK2, MYO1G, MYO7B, MYOM2, MYT1L, NAA40, NEDD4L, NFATC2, NFU1, NID1, NIM1K, NLRC3, NLRP12, NOP58, NPAS2, NPC1L1, NR3C2, NRXN3, NSG1, NUP107, NUP133, NUP188, ODAD2, ODF2L, OGA, ONECUT2, OR2C1, PANX1, PAPSS2, PARM1, PAX7, PCDHGB4, PCP4L1, PDCL3, PDE4C, PDHX, PDZRN3, PEG3, PER1, PGD, PGM2, PHLPP2, PITRM1, PKD2L2, PLA2G1B, PLA2G6, PLCG2, PLOD1, PLPPR3, PLXNC1, POLR3B, POM121, PPM1E, PPP3CC, PPP5C, PRKAB1, PRKAG2, PRKCE, PTBP1, PTGFRN, PTPN3, PTPRE, R3HCC1L, RAB5C, RAD51AP1, RAD51C, RAPGEF1, RBM6, RHBDL3, RHCE, RHEBL1, RILP, RIPK1, RNLS, RPL22, RPS6KA2, RSPH1, RUBCNL, RYR1, RYR2, SCO1, SCTR, SEC23B, SEC31B, SEMA5B, SEMA6C, SERPING1, SEZ6L, SH2D3C, SIDT1, SIK2, SIPA1L3, SLC1A1, SLC27A4, SLC2A7, SLC35F3, SLC37A3, SLC39A4, SLC41A3, SLC44A2, SLC4A11, SLC9A5, SLTM, SNRK, SNRNP200, SNTB2, SORCS1, SORL1, SPG7, SPINDOC, SPIRE1, SPPL2C, SRPK1, SRRM1, STX18, STX6, SUPT5H, SUPV3L1, SWI5, SYNE1, TBCCD1, TBK1, TECTA, TENM4, TET3, TKT, TM9SF4, TMEM127, TMEM132A, TMEM150C, TMEM59L, TNFSF13B, TNR, TRAK1, TRIM5, TRIML2, TRIO, TSEN2, TSKS, TTC24, TTLL13, TUBA4A, TXLNB, TYK2, UBE2F, UNC13B, UNC5CL, USP17L2, USP43, UTP11, UTP4, UTRN, VAC14, VAV1, VHL, VPS72, VPS8, WASHC4, WDFY4, WNT9B, WRAP73, XRCC1, ZIM2, ZMPSTE24, ZNF383, ZNF44, ZNF441, ZNF473, ZNF534, ZNF544, ZNF554, ZNF662, ZNF696, ZNF74, ZNF837, ZRANB1

Column: pone.0095875.s013.xls-SC_NOR_9_hypo-intron_regions_hg18
Genes (1399): AAK1, ABAT, ABCA10, ABCA13, ABCA7, ABCB1, ABCC1, ABCC12, ABCC2, ABHD2, ABHD3, ABI2, ABL1, ABLIM1, ABLIM3, ABTB2, ACADSB, ACAP2, ACOX3, ACP6, ACSBG2, ACSL6, ACSM5, ACSM6, ACTL6A, ACTR2, ACTR8, ACVR1, ACVR1B, ADAM12, ADAM22, ADAMTS18, ADAMTS20, ADAMTS6, ADARB2, ADCY10, ADCY3, ADCY9, ADGRB1, ADGRB3, ADGRE1, ADGRE2, ADGRL2, ADGRL3, ADK, ADPRHL1, ADSL, AFAP1, AFG2A, AGAP1, AGBL4, AGBL5, AGPAT3, AHCY, AHCYL2, AHI1, AIG1, AJAP1, AK1, AK3, AK9, AKAP9, ALDH3B2, ALG1L2, ALK, ALPK2, ALS2, AMBRA1, ANGEL1, ANK1, ANKH, ANKIB1, ANKRD55, ANKRD6, ANKS1A, ANKS1B, ANO3, ANO6, ANTXR1, ANXA7, AOPEP, AP1B1, AP2A2, AP2B1, AP3M1, AP3S2, AP4B1, APBA2, API5, APMAP, APOL1, APOL5, ARCN1, ARHGAP12, ARHGAP29, ARHGAP32, ARHGAP33, ARHGAP44, ARHGEF10L, ARHGEF12, ARHGEF18, ARHGEF28, ARHGEF3, ARID2, ARID4A, ARK2N, ARL15, ARMC2, ARMC8, ARNT2, ARRB1, ARSB, ASAP1, ASAP2, ASCC3, ASH2L, ASIC2, ASTN1, ASTN2, ASXL3, ATAD2, ATAD2B, ATF7, ATG10, ATG2B, ATG7, ATP10A, ATP13A2, ATP13A4, ATP13A5, ATP2B2, ATP6V1H, ATP7B, ATP8B2, ATXN2, ATXN7L1, AUTS2, AXDND1, AXIN1, AXIN2, B3GALNT2, B3GLCT, B4GALNT3, B4GALT3, BAALC, BABAM2, BACH1, BANP, BAZ1B, BBOF1, BBS1, BCAS3, BCAS4, BCAT1, BCL9L, BEAN1, BEND3, BICC1, BICD1, BICDL1, BICRAL, BLTP3A, BLTP3B, BLVRA, BMPR2, BRAF, BRCA1, BRF1, BRF2, BSN, BTBD9, C11orf65, C19orf18, C19orf47, CA6, CACNA1A, CACNA1B, CACNA1C, CACNA1D, CACNA1I, CACNB2, CACNG5, CACNG7, CADM1, CADM3, CADPS, CADPS2, CALN1, CAMK1D, CAMK2A, CAMK2B, CAMK2D, CAMTA1, CAPN10, CAPN3, CAPN5, CARM1, CARMIL1, CASC3, CASP7, CATSPERD, CATSPERG, CAV1, CAV2, CCDC124, CCDC141, CCDC146, CCDC171, CCDC3, CCDC30, CCDC43, CCDC6, CCDC85A, CCDC88A, CCDC97, CCM2, CCND2, CCR6, CCSER1, CD109, CD200, CD276, CD72, CD86, CDC26, CDCA3, CDH13, CDH22, CDK10, CDK14, CDK5RAP3, CDK6, CDKAL1, CDKL3, CDON, CDX1, CELF3, CELF4, CELF5, CELSR1, CENPP, CENPU, CEP112, CEP128, CEP295, CEP43, CEP76, CFAP251, CFAP263, CFAP52, CFAP54, CFAP61, CFHR4, CFLAR, CHD5, CHFR, CHLSN, CHN2, CHRDL2, CHRM2, CHRM3, CHRM5, CHRNA3, CHRNB1, CHSY1, CIT, CLASP1, CLASP2, CLCNKB, CLDN20, CLEC16A, CLHC1, CLINT1, CLIP1, CLPTM1, CLSTN2, CLTB, CLVS1, CMC2, CMSS1, CNMD, CNNM2, CNOT1, CNOT3, CNST, CNTN6, CNTNAP2, CNTNAP5, COG5, COL23A1, COL26A1, COL4A3, COL5A2, COL8A1, COLEC11, COMMD1, COP1, COQ9, CORO2A, CPAMD8, CPE, CPLANE1, CPLX2, CPNE8, CPNE9, CPVL, CRACDL, CRB1, CRCP, CREBBP, CRLF3, CRYZL1, CSGALNACT1, CSMD1, CSMD2, CSPP1, CTCFL, CTDSPL, CTIF, CTNNA3, CTNNBIP1, CTNND2, CTSH, CUL1, CUX2, CUZD1, CYB5B, CYP51A1, DAAM1, DAB2IP, DAGLB, DAP3, DAPK1, DAW1, DCAF5, DCC, DCLRE1C, DCST2, DDX10, DDX19A, DDX19B, DDX50, DDX59, DDX60, DEFB135, DENND1A, DENND1B, DENND2B, DENND4A, DENND5B, DEPDC5, DGKD, DGKH, DHX30, DHX57, DIS3L, DIXDC1, DKK2, DLG1, DLG2, DLGAP1, DMC1, DMD, DMRT1, DMRTA2, DNAAF11, DNAAF5, DNAAF9, DNAH10, DNAH14, DNAH2, DNAH7, DNM2, DNMBP, DNMT1, DNMT3A, DOCK3, DOCK8, DOK5, DONSON, DOP1B, DPP6, DPY19L2, DPYSL3, DRC11, DRC4, DSCC1, DTNB, DUS2, DUXA, DZANK1, DZIP1, ECH1, EEA1, EEF1AKMT2, EFCAB6, EFEMP1, EHD4, EIF3M, EIF4ENIF1, EIF5B, ELOVL6, EML2, EML4, ENOX1, ENPP1, EOGT, EPB41L5, EPC1, EPHA10, EPHA4, EPS15L1, ERG, ERGIC1, ERLIN1, ERMP1, ERN1, ESCO1, ESRRG, ETV6, EVA1C, EVI5, EXD1, EXOC4, EXOSC10, EXT1, EYA2, EYA3, F5, FADS2, FAF2, FAM135B, FAM184A, FAM184B, FAM186A, FAM193B, FAM227B, FAM53B, FANCI, FAR2, FARP1, FARS2, FAT1, FAT3, FAXC, FBXL12, FBXL17, FBXO28, FBXO36, FBXO42, FCHSD1, FER1L5, FES, FGD6, FGF12, FGF7, FHAD1, FHIP1A, FHIT, FHOD3, FIG4, FITM2, FKBP15, FLRT2, FLT1, FLYWCH1, FMN2, FNBP1, FNTB, FRMD4A, FRMD5, FRMPD2, FSHR, FSTL4, FTO, FUT2, FUT5, FXR2, FXYD5, FXYD6, FZD3, GABBR2, GABRB3, GALNT14, GALNT2, GALNTL5, GALNTL6, GAPVD1, GASK1A, GBA1, GBE1, GCH1, GFPT1, GFPT2, GGA2, GGH, GK5, GLDC, GLOD4, GLT1D1, GMDS, GMPR, GNAL, GNB3, GNPTAB, GOLGA3, GOLGB1, GOLM2, GPATCH2, GPC5, GPD1L, GPR107, GPR158, GPR15LG, GPR160, GPRIN1, GRAMD4, GRAP, GRB10, GRIA1, GRIA2, GRID2, GRIK1, GRIK4, GRIN2A, GRK3, GRM1, GRM8, GSG1L, GSTA2, GTF2F2, GUF1, HACE1, HACL1, HAT1, HAVCR2, HDAC4, HEATR5B, HECTD1, HECW1, HECW2, HEG1, HERC2, HIC2, HIVEP3, HM13, HMGB1, HNRNPL, HNRNPLL, HOMER2, HOOK3, HORMAD2, HPCAL1, HRH2, HS2ST1, HS3ST3A1, HS6ST3, HSPA12A, HSPA4, HTT, HVCN1, IFFO2, IFNL1, IFT140, IFT54, IFT80, IFT81, IGDCC3, IGF1R, IGSF1, IGSF11, IGSF5, IHO1, IKBKB, IL17RB, IMMP2L, IMPG2, INHBC, INO80C, INPP5A, INPPL1, INSR, INVS, IP6K2, IPCEF1, IQCK, IRF5, ITGB5, ITPR1, ITSN1, JADE1, JAK1, JAK2, JAK3, JAZF1, JMJD1C, JPH1, KALRN, KATNAL1, KCNAB2, KCNB1, KCND2, KCNG3, KCNIP1, KCNJ3, KCNK13, KCNK3, KCNK6, KCNQ1, KCNQ3, KCNQ5, KCP, KCTD1, KCTD15, KCTD21, KDELR2, KDM2A, KDM2B, KDM3B, KDM4C, KDM5A, KHDRBS3, KIAA0408, KIAA0753, KIAA1217, KIAA1614, KIF1A, KIF21B, KIF26B, KIF3C, KIRREL3, KIZ, KLF12, KLHL2, KLHL27, KLHL36, KLRG2, KMO, KSR2, L1TD1, L3MBTL3, LACTB, LAMB1, LAMC1, LAPTM4B, LARGE1, LARP1B, LATS1, LDLRAD4, LGALS4, LGR6, LHPP, LIMS1, LIN52, LIN54, LIX1L, LMNB2, LMTK2, LMTK3, LOXL2, LOXL4, LPCAT1, LPIN1, LPP, LRBA, LRCH1, LRFN2, LRGUK, LRP1B, LRP6, LRRC23, LRRC43, LRRFIP1, LRRK1, LRRTM4, LSAMP, LTA4H, LUZP2, LYRM2, MACROD2, MAGI1, MAML3, MAN1A1, MAN1C1, MAP1B, MAP2, MAP2K5, MAP3K20, MAP3K5, MAP3K9, MAP4, MAP4K3, MAPK10, MAPK8, MARCHF1, MARCHF10, MARCHF4, MARCHF5, MARF1, MATCAP2, MAU2, MB21D2, MBD2, MBOAT7, MCCC1, MCF2L, MCF2L2, MCM10, MCMBP, MCOLN3, MDGA2, MEA1, MED13, MED15, MED26, MEIOC, MEIS2, MEOX1, METAP1D, METTL2A, METTL8, METTL9, MEX3D, MFSD2A, MGST1, MIB1, MKRN1, MMP2, MNAT1, MOB1B, MOB3A, MORN4, MPC2, MPHOSPH9, MPP7, MPPE1, MPRIP, MPV17, MRAS, MRC2, MROH1, MROH7, MRPL14, MRPL45, MRTFB, MSH2, MSRA, MTA3, MTCL1, MTCL2, MTCL3, MTERF1, MTMR12, MTMR2, MTMR3, MTOR, MTUS2, MUC16, MUS81, MYCBPAP, MYH10, MYO10, MYO16, MYO1D, MYO1G, MYO3B, MYO6, MYO7B, MYO9A, MYOM2, MYRIP, MYT1L, NAA35, NAA40, NAALADL2, NAB1, NACC1, NALF1, NBAS, NBEAL1, NBPF10, NBPF11, NBPF9, NCALD, NCAM1, NCKAP5, NCOR1, NDNF, NDRG3, NDUFS4, NECAB2, NECAP2, NEDD4L, NEGR1, NEK1, NEK10, NEK9, NEMF, NEXN, NFATC2, NFATC3, NFU1, NGLY1, NID1, NID2, NIM1K, NIPSNAP1, NKAIN2, NKX6-3, NLK, NLRC3, NLRC4, NLRP12, NLRP14, NLRP3, NME9, NOL10, NOL9, NOP58, NOVA1, NOXRED1, NPAS2, NPC1L1, NPM2, NR3C2, NRBF2, NRG2, NRG3, NRXN3, NSF, NTM, NTMT2, NTRK2, NUDC, NUMB, NUP107, NUP133, NUP188, NUP210, NUP98, NXN, NXPE1, NXPH2, ODAD2, ODF2, ODF2L, OGA, OPA3, OPCML, OPRM1, OR8G5, OSBP2, OSBPL10, OSBPL1A, OXR1, P3H2, P4HA2, PACRG, PACSIN1, PALLD, PANX1, PANX2, PAPSS2, PARD3, PARK7, PARM1, PARN, PARP16, PARPBP, PATJ, PAX7, PCCA, PCDH15, PCDH7, PCDHGA1, PCDHGA2, PCDHGA3, PCDHGA4, PCDHGA5, PCDHGA6, PCDHGA7, PCDHGB1, PCDHGB2, PCDHGB3, PCDHGB4, PCLO, PDCL3, PDE10A, PDE11A, PDE1C, PDE4A, PDE4C, PDE4D, PDE7B, PDGFRA, PDHX, PDS5B, PDSS2, PDZD2, PDZRN3, PEG3, PELP1, PER1, PEX14, PFKFB3, PGAP1, PGD, PGM2, PHACTR1, PHACTR2, PHLPP2, PIGL, PIK3C2G, PIP5K1A, PITPNC1, PITPNM3, PITRM1, PKD2L2, PLA2G6, PLCB1, PLCG2, PLCXD3, PLD5, PLEKHA8, PLEKHM3, PLIN3, PLOD1, PLPPR1, PLXNA2, PLXNC1, PNPLA1, PODXL2, POLR1A, POLR3B, POM121, POM121C, POP4, PPA2, PPARGC1B, PPFIBP1, PPM1E, PPOX, PPP1R12B, PPP1R2, PPP2R2B, PPP2R5C, PPP2R5D, PPP3CC, PRDM10, PRDM16, PRKAA1, PRKAB1, PRKAG1, PRKAG2, PRKAR1B, PRKAR2B, PRKCB, PRKCE, PRKD1, PRKD3, PRKDC, PRKN, PRMT3, PRORP, PRPF18, PRR11, PRSS3, PSMG2, PTDSS2, PTER, PTGFRN, PTH2R, PTK7, PTPN11, PTPN3, PTPRD, PTPRE, PTPRG, PTPRJ, PTPRK, PTPRM, PTPRN2, PTPRS, PTPRT, PTPRZ1, PURG, PXYLP1, QRFPR, R3HCC1L, R3HDM2, RAB15, RAB5C, RABGAP1L, RAD51AP1, RAD51B, RAD51C, RALGAPA2, RALYL, RAP1GAP2, RAPGEF1, RAPGEF5, RAPGEF6, RAPH1, RARB, RASGEF1C, RASGRF2, RASSF3, RASSF6, RBAK, RBFA, RBFOX1, RBFOX3, RBKS, RBM38, RBM47, RBM6, RBMS1, RCAN2, RDX, REL, RGS7, RHBDL3, RHCE, RHEBL1, RILP, RIMS2, RIOK3, RIPK1, RIPOR2, RMND5A, RNF24, RNFT2, RNGTT, RNLS, ROBO1, ROCK2, ROPN1L, ROR2, RORA, RORB, RP1, RPL22, RPS6KA2, RPTOR, RSPH1, RSRC1, RUBCN, RUBCNL, RUVBL1, RYR1, RYR2, RYR3, S100PBP, S100Z, SAE1, SAMHD1, SBF2, SCAI, SCAP, SCFD2, SCHIP1, SCLY, SCO1, SCP2, SCTR, SCUBE2, SDCBP2, SDHAF4, SDR16C5, SEC14L1, SEC23B, SEC24C, SEC31B, SEC63, SELENOI, SEMA4F, SEMA5B, SEMA6C, SENP1, SENP7, SEPTIN9, SERPING1, SEZ6, SEZ6L, SF3A3, SFMBT1, SGCG, SGF29, SGPP2, SGSM1, SH2D3C, SH3GL2, SH3PXD2A, SH3RF3, SHANK2, SIAH3, SIDT1, SIK2, SIMC1, SIN3A, SIPA1L3, SIRAL2, SLC10A1, SLC12A8, SLC13A4, SLC14A2, SLC1A1, SLC25A25, SLC25A42, SLC26A4, SLC27A4, SLC29A4, SLC30A9, SLC35D4, SLC35E3, SLC35F2, SLC35F3, SLC37A3, SLC39A12, SLC39A6, SLC39A9, SLC41A3, SLC44A2, SLC49A4, SLC8A3, SLC8B1, SLC9A5, SLC9A8, SLCO3A1, SLCO4A1, SLCO4C1, SLF1, SLIT1, SLTM, SMAD3, SMARCA4, SMARCC1, SMG6, SNAP29, SND1, SNED1, SNRK, SNRNP200, SNRNP27, SNRPN, SNTA1, SNTB2, SNX11, SNX29, SORBS1, SORBS2, SORCS1, SORL1, SOX5, SPAG17, SPDEF, SPEF2, SPG11, SPG7, SPIDR, SPINDOC, SPIRE1, SPTAN1, SPTLC1, SPTSSA, SRFBP1, SRGAP2, SRPK1, SRRM1, SRRM4, SRSF12, SRSF4, SSBP2, SSBP3, SSH1, ST3GAL1, ST3GAL2, ST3GAL6, ST6GALNAC5, STARD13, STARD3NL, STAU2, STIM1, STK10, STK17B, STK24, STK3, STK32B, STK36, STOM, STRBP, STX6, STX8, SUMF1, SUMO1, SUPT3H, SUPT5H, SUPV3L1, SV2C, SVOP, SWI5, SYN3, SYNCRIP, SYNE1, SYT12, SYTL1, SZT2, TACC2, TADA2A, TAFA1, TAFA2, TANGO6, TAOK1, TBC1D1, TBC1D12, TBCCD1, TBK1, TBL1XR1, TCEA1, TCF7L1, TCF7L2, TCHP, TEAD1, TECTA, TENM2, TENM4, TET3, TEX2, TEX30, TEX35, TFAP4, TFB1M, TFCP2, TFRC, TGFB2, TGFBRAP1, TIAM2, TK1, TKT, TLE1, TLL1, TM9SF4, TMC7, TMCC1, TMCO5A, TMEM116, TMEM117, TMEM120B, TMEM132A, TMEM132B, TMEM132D, TMEM150B, TMEM175, TMEM177, TMEM229B, TMEM59L, TMEM68, TMEM91, TMOD1, TMOD2, TMOD3, TMPRSS11F, TNFRSF21, TNFSF12, TNFSF12-TNFSF13, TNFSF13B, TNIP3, TNNI3K, TNPO1, TNR, TNRC6B, TOGARAM1, TOR3A, TP53BP2, TRAF3, TRAF3IP2, TRAK1, TRAM2, TRAP1, TRERF1, TRIM5, TRIML2, TRIO, TRIP11, TRPM3, TSEN2, TSGA10, TSHZ1, TSHZ3, TSKS, TTC24, TTC39B, TTC39C, TTC7B, TTLL13, TUBA4A, TXLNB, TXNDC12, TXNDC16, TXNRD1, TYK2, TYW1B, UBA2, UBE2F, UBE2H, UBE3A, UBR1, UBR2, UBR3, UBXN11, UGP2, ULK4, UNC13B, UNC5A, UNC5CL, UNC5D, URM1, USP25, USP36, USP38, USP39, USP43, UTP11, UTP4, UTRN, UTS2B, VAC14, VAV1, VKORC1L1, VOPP1, VPS35L, VPS4B, VPS53, VPS72, VPS8, VWA8, VWC2, WASHC4, WDFY4, WDR25, WDR27, WDR7, WDTC1, WIPI2, WNT9B, WRAP73, WWC1, WWOX, XKR4, XRCC1, XRCC4, XTBD1, XYLT1, YAF2, YPEL1, ZBTB46, ZC3H14, ZC3H8, ZCCHC17, ZDHHC18, ZDHHC19, ZFYVE9, ZGPAT, ZGRF1, ZIM2, ZMIZ1, ZMPSTE24, ZMYND8, ZNF254, ZNF273, ZNF320, ZNF331, ZNF343, ZNF367, ZNF383, ZNF420, ZNF423, ZNF44, ZNF440, ZNF441, ZNF510, ZNF521, ZNF534, ZNF546, ZNF554, ZNF565, ZNF695, ZNF74, ZNF782, ZNF787, ZNF8, ZNF813, ZNF823, ZNF841, ZNF85, ZRANB1, ZRANB3, ZSCAN31, ZYG11B

Column: pone.0095875.s013.xls-SC_NOR_9_hypo-threeUTR_regions_hg18
Genes (75): ABCA7, ACP6, ACSM6, ADAMTS18, ALDH1B1, AMZ1, APBA2, ARFGEF1, ARHGAP33, B4GALT3, BEAN1, BFSP1, CACNA1B, CADM3, CAMLG, CAPN3, CDCA3, CELF3, CETN1, CFLAR, CRLS1, CTH, DDX50, DGKD, DNAL1, DPYSL3, ENTHD1, ERCC8, FBXO28, FUT2, GNB3, ICMT, IFNL1, IGF1R, IMMP2L, JAK3, KIAA1614, METTL8, MMP25, MOB3A, MYH14, MYLK2, MYO1G, NLRC3, NPC1L1, NSG1, ONECUT2, OR2C1, PER1, PLA2G1B, PLPPR3, PTBP1, RILP, RNLS, RPL22, SEC31B, SIDT1, SLC39A4, SLC4A11, SLC9A5, STX18, TMEM127, TMEM132A, TMEM150C, TMEM59L, TRAK1, TRIML2, UBE2F, VHL, WNT9B, ZNF473, ZNF544, ZNF662, ZNF696, ZNF837

Column: pone.0095875.s013.xls-SC_NOR_24_hyper-promoter_regions_hg18
Genes (95): ADCYAP1R1, AGTR1, ALPK1, AQP6, AQP7, ARHGEF10L, ASIP, BNC1, C1orf210, CCDC69, CCNI2, CDK15, CLDN14, CLRN1, CLTA, COL9A2, CPA6, CR1L, CR2, CRTAC1, CRYBG2, DEFA1B, DHRS7, DOCK8, DPYSL5, EBF4, ELP3, FAT1, FBN3, FBXO46, FOXR1, GGT5, HAP1, HOXB1, HROB, IL1R1, ITPR1, JAML, KCNE1, KLK3, LEPR, LMO1, LOXL1, LPIN3, MEN1, MYMK, NBPF14, NHERF1, NPNT, NRAP, NUGGC, NUTM2G, OR13H1, PAX8, PHACTR3, PHGDH, PKD1L2, PKHD1L1, PLEKHF1, PLEKHH3, PLEKHM1, PMFBP1, PPP2R2C, PPY, PRMT2IP, PRRX2, PTGES, PTH2, RAB23, RAB37, RASSF6, RNF17, ROBO1, RPL4, S100A3, S100A4, SERPINB2, SEZ6, SH3RF2, SIGLEC12, SLC5A1, SPR, SRD5A2, STAB1, SULT1C2, TMA7, TMEM88, TMPRSS6, TMTC1, TNNI3, TOR4A, TPPP2, TSPO2, TTC24, UNC5CL

Column: pone.0095875.s013.xls-SC_NOR_24_hyper-fiveUTR_regions_hg18
Genes (31): AGTR1, ALPK1, AQP7, ASIP, BRD10, C1orf210, CLRN1, CRTAC1, CRYBG2, EFCC1, FBN3, GGT5, GNG13, HAPLN3, JAML, MYH13, PANX2, PAX8, PMFBP1, PPY, PRMT2IP, RAI14, RASSF6, S100A3, SDSL, SLC18A2, SLC38A11, SLC5A1, STK33, SULT1C2, TPPP2

Column: pone.0095875.s013.xls-SC_NOR_24_hyper-exon_regions_hg18
Genes (174): ACTN3, ADGRD1, ADPRH, AGTR1, ALPK1, ALPK3, AQP5, AQP6, AQP7, ARAP1, ARHGEF10L, ARHGEF19, ASIP, ATP13A1, ATP6V0A4, BCL11B, BFSP2, BLK, BRD10, BTN3A2, C1QTNF9, C1orf210, CDH23, CDK5RAP2, CEACAM16, CEBPE, CELA3B, CEP72, CHTF18, CIDEA, CLEC16A, CLN3, CLRN1, COL27A1, CPAP, CPSF4L, CR1, CR2, CRTAC1, CRYBB2, CRYBG2, CSNK1G2, CYP4F22, DCC, DNAAF3, EFCC1, EHF, EPHA1, FBN3, FCRL1, FGGY, FILIP1, FLI1, FN1, FOXE3, FRMPD2, GANC, GFAP, GGT5, GKN1, GNG13, GOLGA6D, GPC3, GPD1, GRB10, GRIK4, GRIP2, HABP2, HAPLN3, HIBADH, HIPK2, HROB, HSD17B3, IGFN1, IGSF9, IL12B, IL2RB, ILRUN, IQSEC1, ITGA5, ITGAE, ITPR1, JAML, KCNQ3, KDM6B, KLHL33, KRT38, LCK, LDB3, LOXHD1, LOXL1, LPIN3, LRRIQ4, LSMEM1, MAK16, MILR1, MYH13, MYH2, MYH8, MYMK, MYO18A, MYO7A, MYOF, NBPF11, NBPF14, NCOR2, NEB, NEUROG1, NFIA, NLRP6, NOBOX, NRAP, NRP1, OPHN1, OPRD1, OTOF, PANX2, PAX7, PAX8, PDE3B, PEX7, PFKFB4, PHGDH, PIWIL4, PKD1L1, PLA2G3, PLA2G4E, PLEKHH3, PMFBP1, PPY, PRMT2IP, PXN, PYROXD2, RAB37, RAI14, RAPGEF3, RASSF6, RBM47, RET, RGS3, ROBO1, S100A3, S1PR3, SCARA5, SDSL, SHOC1, SIGLEC5, SLC18A2, SLC30A2, SLC35D3, SLC38A11, SLC5A1, SNX8, SPATA13, SPN, STAB1, STAT6, STK33, SULT1C2, SUPT3H, SYTL2, TEKT3, TEX9, TGM2, TMPRSS4, TPH1, TPPP2, TSLP, TTLL10, USH1C, VCX3B, WASHC5, ZMIZ1, ZNF831

Column: pone.0095875.s013.xls-SC_NOR_24_hyper-intron_regions_hg18
Genes (766): A1CF, A2ML1, ABCB11, ABCC1, ABCC11, ABCC6, ABLIM2, ACOT11, ACOXL, ACP3, ACSL6, ACTN3, ADAM12, ADAMTS12, ADAMTS6, ADCY8, ADCYAP1R1, ADGRD1, ADGRG6, AFF1, AFF2, AFG2A, AGK, AGTR1, AK8, ALK, ALPK1, ALPK3, ANK1, ANKFN1, ANKS1B, ANO4, ANTXR2, AOPEP, AP1AR, AP4S1, APBA1, AQP5, AQP6, AQP7, ARAP1, ARAP2, ARHGAP15, ARHGAP24, ARHGAP26, ARHGEF10L, ARHGEF19, ARHGEF6, ARMC3, ARMH4, ASB4, ASCC3, ASIC2, ASTL, ASTN2, ATG10, ATP13A1, ATP13A4, ATP13A5, ATP2C2, ATP6V0A4, ATP6V1C2, ATP8A2, BCAS3, BEAN1, BFSP2, BIN1, BLK, BLM, BLNK, BLVRA, BOLA2, BRCC3, BRD10, BSPRY, C1QTNF9, C1orf210, C2orf76, CA1, CA13, CAB39L, CACNA1H, CACNA2D3, CACNB2, CADPS2, CALB2, CAMK2D, CAMTA1, CAPN14, CAPN3, CASZ1, CATSPERT, CBLB, CCDC13, CCDC146, CCDC148, CCDC149, CCDC150, CCDC198, CCDC3, CCDC51, CCDC60, CCDC69, CCDC85C, CCDC91, CCDC93, CCM2, CCNY, CCR7, CD226, CD247, CD2AP, CD53, CDC14A, CDH12, CDH18, CDH23, CDK14, CDK5RAP2, CDYL, CEACAM16, CEACAM20, CEBPE, CELA3B, CEP128, CEP72, CEP83, CERS3, CFAP58, CFAP61, CFAP77, CHCHD3, CHD6, CHST8, CHTF18, CIDEA, CLCN5, CLDN14, CLEC16A, CLN3, CLRN1, CLSTN2, CLUL1, CMSS1, CNKSR3, CNST, CNTN5, CNTN6, CNTNAP4, CNTNAP5, COL13A1, COL19A1, COL22A1, COL27A1, COL4A6, COL5A1, CORO1C, COX10, CPA6, CPAP, CPED1, CPQ, CPS1, CPSF4L, CPVL, CR1, CR1L, CR2, CRACD, CREB5, CROCC, CRTAC1, CRYBB2, CRYBG2, CRYZ, CSMD1, CSMD2, CSMD3, CSNK1G2, CSTA, CTNNA2, CTNNA3, CYYR1, DAB1, DBF4B, DCBLD1, DCC, DCDC1, DCDC2, DCHS2, DENND1B, DGKG, DGLUCY, DHRS7, DIAPH3, DIP2C, DIS3L2, DISC1, DLC1, DLG2, DNAAF3, DNAH1, DNAH5, DOCK1, DOCK10, DOCK2, DOCK9, DPH6, DPP10, DPYD, DRC11, DSC3, DSCAM, DSCAML1, DTNBP1, DTWD2, DYM, DYSF, EBF1, EBF2, EEPD1, EFCC1, EGFR, EHF, ELMOD3, EML1, ENOX2, ENTHD1, EPB41L2, EPB41L4A, EPHA1, EPHB1, EPM2A, EPS8, EPS8L2, ERBB4, ERC2, ESR2, ESRRG, ESYT3, ETV6, EXOC4, EXOC6B, EYS, FAM107A, FAM114A2, FAM194C, FAM81B, FANCC, FARS2, FAT3, FBXO15, FBXO38, FCRL1, FER, FGD5, FGGY, FHIT, FILIP1, FILIP1L, FLI1, FLT1, FN1, FOXO1, FOXO3, FOXR1, FRMPD2, FSTL4, GABRB1, GABRB3, GAL3ST1, GALNT10, GALNT13, GALNT15, GALNT18, GALNTL6, GAREM1, GDPD5, GFAP, GGT5, GKN1, GLI3, GLIS1, GLIS3, GMDS, GNA14, GNG12, GNG13, GNG7, GNGT1, GOLGA6D, GOLIM4, GOLM1, GOPC, GPC3, GPC5, GPC6, GPD1, GPR4, GRB10, GRHL2, GRID2, GRIK1, GRIK4, GRIP2, GRK5, GUCA1C, GXYLT1, HABP2, HAPLN3, HCAR1, HDAC9, HFM1, HIBADH, HIPK2, HNF4A, HORMAD2, HPSE2, HRH4, HROB, HS3ST4, HSD17B3, HSD3B2, HSF2BP, HTR4, IFT122, IFT43, IFTAP, IGF1, IGF1R, IGF2BP3, IGFN1, IGSF1, IGSF21, IGSF9, IL12B, IL1R1, IL1RAPL2, IL2RB, INAVA, INPP4B, INSYN2B, INTS9, IQCJ, IQSEC1, IRAK3, ITGA11, ITGA5, ITGAE, ITGB6, ITPR1, ITPRID1, ITPRIP, JAML, KATNIP, KAZN, KCNB2, KCNE1, KCNIP1, KCNK12, KCNK9, KCNQ3, KCNQ4, KDM6B, KIF16B, KIF26B, KIF5C, KLF12, KLHL6, KRT38, KRT86, L3MBTL4, LAMA2, LAPTM5, LCK, LDB3, LDLRAD4, LEPR, LGR5, LHFPL2, LHFPL3, LIPC, LIPG, LLGL2, LMX1A, LOXHD1, LOXL1, LPCAT2, LPIN3, LPP, LRFN2, LRMDA, LRRC2, LRRC36, LRRC4C, LRRIQ4, LSAMP, LSMEM1, LSS, LTBP1, LUZP2, LYPD6, LYPD6B, LYRM4, MACROD1, MACROD2, MAK16, MAML3, MAP3K1, MAP3K20, MAST2, MBP, MCC, MCPH1, MDGA2, MECOM, MED12L, MEOX2, METAP1D, MFSD1, MGAT4C, MGMT, MICAL2, MILR1, MOB3B, MOCOS, MORN1, MPPED1, MPZL3, MSH2, MSI2, MSR1, MTARC1, MTHFD2L, MTMR3, MYH13, MYH2, MYH8, MYMK, MYO10, MYO18A, MYO1D, MYO3B, MYO5B, MYO7A, MYOF, NAV2, NBPF11, NBPF14, NBPF9, NCKAP5, NCOA3, NCOR2, NDUFAF6, NEB, NEDD4L, NEK11, NELL1, NELL2, NF2, NFIA, NFKBIZ, NIBAN1, NKAIN3, NKD1, NLRP6, NOBOX, NOL4, NOSTRIN, NOVA1, NOX4, NOX5, NPAS3, NPSR1, NRAP, NRG1, NSMCE1, NTNG1, NXPH2, OBSCN, OCA2, ODAD2, OPHN1, OSBPL10, OSR1, OTOF, P2RY12, PALLD, PANX2, PAPPA, PAPPA2, PARD3, PARD3B, PAX7, PAX8, PCDH15, PCNX4, PCSK5, PDE3B, PDE8A, PDGFRA, PEAK1, PEX7, PHACTR2, PHACTR3, PHGDH, PHLDB2, PHTF2, PI15, PIGN, PIK3C2B, PIP4K2A, PITPNM3, PKD1L1, PKD1L2, PKIB, PKP1, PLA2G3, PLA2G4E, PLCB4, PLD1, PLD5, PLEKHA8, PLEKHH3, PLEKHM1, PLEKHM3, PLPPR1, PLXDC2, PMFBP1, POU6F2, PPARD, PPP2R2A, PPP2R2C, PPY, PRDM5, PRIM2, PRKCH, PRKD1, PRKG1, PRKN, PRKX, PRMT2IP, PROM1, PRSS23, PRTG, PRX, PTGER3, PTN, PTPRT, PXDNL, PXN, PYROXD2, QPCTL, RAB31, RAB37, RABGAP1L, RAC2, RAG1, RAI14, RAPGEF3, RASSF8, RBFOX1, RBM47, RDX, RELN, RET, RGS3, RGSL1, RHAG, RHCE, RHOH, RIT2, RMDN2, RMND5A, RNF17, ROBO1, ROBO2, ROCK1, RPL4, RPS6KC1, RSRC1, RTN1, RUNX1, RXRG, RYR2, S100A3, S1PR3, SACK1D, SCARA5, SCHIP1, SCNN1D, SDC2, SDSL, SEMA3A, SEMA3C, SEMA3F, SEPTIN10, SERGEF, SERINC5, SERPINB2, SET, SEZ6L, SFMBT2, SGCD, SGCZ, SGK1, SH2B2, SH2D3C, SH3RF2, SH3RF3, SH3TC2, SHANK2, SHB, SHLD2, SHOC1, SI, SIGLEC5, SIL1, SIPA1L1, SKAP1, SLC10A7, SLC14A2, SLC15A1, SLC16A12, SLC18A2, SLC19A3, SLC22A9, SLC24A2, SLC24A3, SLC25A26, SLC26A5, SLC26A7, SLC28A3, SLC30A10, SLC30A2, SLC35D3, SLC35F1, SLC38A11, SLC4A8, SLC5A1, SLC5A11, SLCO3A1, SLMAP, SMARCC1, SMOX, SMYD3, SNTB1, SNX25, SNX29, SNX8, SORBS2, SORCS3, SOX5, SOX6, SPATA13, SPINK5, SPOCK1, SPOCK3, SPSB4, SPTB, SRGAP1, ST18, ST3GAL4, ST6GALNAC3, ST8SIA1, STAB1, STAT6, STK31, STK32B, STK33, STPG4, SUCLG2, SULF2, SULT1C2, SUMF1, SUPT3H, SYTL2, TACR3, TANC1, TARP, TBC1D14, TBC1D22A, TCEANC2, TCF4, TCF7L2, TEKT3, TET2, TEX9, TGFA, TGFBR2, THADA, THSD4, THSD7B, TIAM1, TIAM2, TLDC2, TLE4, TLL1, TLN2, TMEFF1, TMEM272, TMOD1, TMPRSS4, TMPRSS6, TMTC2, TNFRSF1B, TNIP3, TNRC6B, TP53I11, TP53INP1, TPH1, TPH2, TPPP2, TPRG1, TRANK1, TRIM5, TRIM62, TRPM3, TSPAN1, TSPAN15, TSPAN8, TSPAN9, TTC29, TTI2, TTLL10, TTLL4, TTLL5, UBE2E2, UBR1, UGT8, UNC13B, UNC13C, UNC5C, UNC5CL, USH1C, USH2A, UTRN, VAV3, VCAN, VCX3B, VEPH1, VIT, VPS13B, VPS8, VRK1, VSX2, VTCN1, WASHC5, WDPCP, WDR64, WDR70, WWOX, XIRP2, XKR6, ZBTB20, ZBTB7C, ZFPM2, ZMIZ1, ZNF385B, ZNF407, ZNF423, ZNF438, ZNF521, ZNF804B, ZNF83, ZWILCH
